Paper: PMC9189831 (part 1 of 3)
Source: Rummagene, which extracts columns of genes from supplementary tables. Genes are given as human symbols even where the study used another organism, and not in the table's order.

Column: jitc-2022-004688supp001.xlsx-S4-Unnamed_7
Genes (72): A2ML1, ABCA1, ACAT2, ADRM1, AHCY, AMIGO2, ASPM, ATP1B3, B3GAT1, BMPER, CA12, CARD18, CCNF, CDC42EP3, CDC45, CDK5R1, CENPA, CNGB3, COL7A1, CTPS1, DTX1, EXO1, FAS, GADD45B, GAL, GCLC, GNAO1, HLA-DRB5, HOXC10, HOXD11, HTR2C, IDH2, IDO1, IFNGR1, IRF6, JUNB, KIF23, KLK8, LAMP3, MAP1B, MMP12, MUC3A, MUSK, MYBL2, NCAPH, NR4A3, NUF2, PANX1, PDIA6, PDX1, PKP1, PLK1, PREPL, PRG2, PRKDC, PTPN1, RAD54L, RAE1, RHCG, RIPK1, RNF19A, S100A7, S100A7A, SKP2, SLC1A6, SLCO1A2, SPRR2A, SQLE, SYT1, TRAF2, TTK, UMPS

Column: jitc-2022-004688supp001.xlsx-S4-Unnamed_8
Genes (82): ABCC1, ACAT2, ADRM1, AHCY, AKR1C3, APOBEC3B, APOH, AURKA, BAK1, BLM, CCNF, CD177, CDC20, CDCA3, CELF5, CHRNA5, CXCL11, ENTPD7, EREG, EYA2, FBXO5, FOXM1, GAMT, GCNT1, HEYL, HLA-DQA1, HLA-DQB1, HMGCS1, HOXB9, HOXD10, HYOU1, IDH2, IFNGR1, IFT74, IGF2R, IRF9, KLK10, KLK7, KRT17, LAMP3, LHCGR, MAP2K6, MB, MCM3, MEST, MIEF1, MMP8, MRPS22, MUC3A, NCAPH, NFKB2, NKD1, NR4A1, NTNG1, ODC1, PARPBP, PAX6, PGM3, PLBD1, PLK4, POLR3B, PSMA3, PSMA7, PTPN1, RASA1, S100A7, SERPINA3, SERPINB4, SLC22A23, SLC5A1, SLC5A6, SMURF2, SPTB, SQLE, STAT3, TAB2, TMEM45A, TMPRSS11F, TOP2A, ULBP2, VAV3, XRCC6

Column: jitc-2022-004688supp001.xlsx-S4-Unnamed_9
Genes (79): ACAA2, ADAM17, ADD1, ADRA1B, AHCY, ATP8B1, BLM, BRCA1, CA12, CACNA1A, CDC25A, CDH10, CDK1, CHEK1, CHPT1, COPB2, CTPS1, CXCL16, EIF4A1, ESPL1, FADS2, FBN2, FZD1, GADD45B, GAL, GCLC, GDA, GNAO1, GRN, HAGH, HEY2, HLA-DQB2, HLA-DRB1, HMGCS1, HNF1A, HOXD10, HOXD13, HSP90B1, IDH2, IFNGR1, IL1A, ITGA4, JUN, KIF20A, KIF23, KIF2C, LCN12, LMNB2, MAPRE3, MCM4, MKI67, MMP12, MTHFD2, MTRR, MYCL, MYCN, NCOA7, NELFCD, NPTN, ODC1, PIK3CB, PKP1, PLK1, POLR1C, PPP1R15A, PREP, PSME4, RACGAP1, RAD51, RAET1G, RFXAP, RPN1, S1PR5, SRXN1, STC1, TFRC, TPD52L1, TTK, TXN

Column: jitc-2022-004688supp001.xlsx-S4-Unnamed_10
Genes (80): ABCA1, ABCA3, ACTN2, AFG3L2, AKR1C2, APOBEC3B, ATP6V1C2, AURKA, BRCA2, C8G, CCND2, CDC20, CENPL, CENPN, CMYA5, COL7A1, CPA3, CXCL9, DEPDC1, DUSP1, ERGIC3, FANCI, FASN, FDPS, FKBP1A, GABRA3, GINS3, HLA-DQA1, HLA-DRB1, IKBKB, IKBKE, IL18R1, IRF9, ISY1, ITGA6, KIF23, KIF2C, KPNA2, LYPD3, MAML2, MAVS, MCM5, MTRR, MYBL2, MYCL, NLRC4, NOP56, P2RY14, PADI3, PDIA6, PHLDA1, PLK1, PPARA, PPM1A, PSMA7, PSMB5, RAD51, RAD54L, RAPGEFL1, RFC4, RHOB, RPN1, SAMD9, SERPINB2, SFN, SLC6A8, SLC7A11, SNCA, SOD2, SOD3, SPRR3, SRPRB, SSBP2, TLE1, TMEM45A, TRAIP, TTLL12, TUBB, WNT5B, ZNF140

Column: jitc-2022-004688supp001.xlsx-S4-Unnamed_11
Genes (81): ABCC4, ACAA2, ACVR1, AGPAT4, AIMP2, AKR1B10, AMMECR1, AURKA, BBOX1, BPIFC, CACNA1H, CASP3, CCL7, CCNA2, CCR2, CCRL2, CD177, CD274, CDC6, CENPF, CTPS1, CTSB, CXCL9, DBP, DHCR7, DHRS3, DNMT1, DPYSL2, DUSP5, E2F1, ENO2, ENO3, EXO1, FADS2, FBXO5, FOXD1, GNL3, GPC3, GRAMD4, HES6, HLA-DRB1, IGFL1, IKBKE, IL12RB2, IL1A, IMPA2, KRT23, LAMA1, LHX2, MALT1, METRN, MYCL, PCSK6, PI3, POLR3B, PREP, PYCARD, RCC2, RFC4, RPN1, SBNO2, SCRG1, SCUBE1, SEC14L2, SERPINB5, SLC25A13, SLC6A14, SLC7A11, STAT3, TAB2, TMEM8B, TP53, TUBB, TUBB2A, UBE2T, WNT5A, XRCC3, YES1, YTHDF2, ZFP36, ZW10

Column: jitc-2022-004688supp001.xlsx-S4-Unnamed_12
Genes (78): ABCA1, ADAM17, AMOT, ASF1B, BLM, CCHCR1, CCL24, CCL7, CDC25C, CDK1, CDK9, CHPT1, CLCA2, DHCR24, EME1, ENO3, ENTPD7, EXOSC5, FAS, FASN, FDPS, FNTA, FOS, GADD45B, GAPDH, GSR, HDAC2, HES6, HMGCS1, IKBKB, IL1A, KIF11, KLK11, KLRC3, MAEA, MAGI2, MATN2, MCM3, METTL15, MRPS15, NKX2-5, NOD2, NOP56, NRK, PARP1, PGLYRP3, PLD1, PLK1, PRG4, PRIM2, PRSS3, PSMB10, PSMB4, PSME4, RAB22A, RFC4, RGMB, RNASEH2A, RPP40, SCARB1, SERPINB2, SERPINE1, SKP1, SMAD1, SOCS3, SPAG5, SULF2, TAPBP, TMCC2, TOPBP1, TRAF2, TRAIP, TYRO3, UMPS, USP18, WASL, XCL1, ZBED1

Column: jitc-2022-004688supp001.xlsx-S4-Unnamed_13
Genes (75): ACAA2, AGAP4, AK2, ARFGEF2, ATF3, BRCA1, CCHCR1, CCND1, CCNE1, CD274, CD8A, CDC45, CKS1B, CPB2, CR1, CTSV, DHCR7, DTYMK, DUSP5, ESR2, EXOSC7, FASTKD4, GABARAPL2, GCLC, GJA1, GMNN, GPC3, GPX2, HLA-DOA, IDUA, IL1B, IL2RA, IRF9, KIF15, KRT16, KRT5, MAP2K3, MCM2, NDUFA9, NFE2, NLGN3, NR1H4, PARP1, PERP, PHGDH, PI3, PLCB4, POLD2, PPIF, PRAME, PRIM1, PRKDC, PRKG2, PRMT5, PRNP, PSMA3, PSMB5, PTPN1, RAD51, RAD51AP1, RGS17, RPN1, SERPINE1, SIX1, SLC16A1, SLC22A1, SLC2A1, TFRC, TOPBP1, TPD52L1, TXNDC12, UBE2D3, WDHD1, WNT6, XRCC6

Column: jitc-2022-004688supp001.xlsx-S4-Unnamed_14
Genes (81): ADSL, ANG, ANXA10, ARHGEF9, ASF1B, ATP2B1, BAK1, BUB1, CCT5, CD74, CDC25A, CDC25C, CDK2, CDK5R1, CHEK1, CLCF1, CXADR, DHCR24, DLX6, DNMT1, EFNB3, ERVH48-1, EXOSC5, F12, FASN, FBXW11, GIMAP6, GLRX2, GPC3, HBS1L, HELZ2, HLA-DQB1, HLA-E, IDE, IL1A, IL1B, INCENP, ITGA4, JAGN1, KIF2C, MALT1, MCM2, MEX3B, MMP3, MTHFD2, MUL1, MYOZ1, NCK1, NDUFA9, NEGR1, NLRC4, NOP2, NOTCH1, PCNA, PERP, PGLYRP3, PMEPA1, PSMB5, PSMD3, PSPH, PYCARD, RIT1, RNASE7, RSPO2, SATB1, SDHA, SH3GL2, SHROOM2, SLC1A5, SLC25A37, SLC5A6, SQLE, SREBF2, STAT3, STC2, STIL, TOP3A, TRIM33, WNT16, WTAP, ZNF35

Column: jitc-2022-004688supp001.xlsx-S4-Unnamed_15
Genes (80): A2M, ABCA3, ACTN2, ADAMTS12, ATM, BRIP1, CALML5, CASP8AP2, CCNB2, CDH13, CHEK1, CXCL10, DDAH1, DHRS3, E2F7, EBNA1BP2, ERGIC3, ESPL1, FANCI, FCGR2B, GATA3, GLDC, HMGCS1, HOXC6, ICAM4, ILF2, INSIG1, IPO4, IRAK1, IRF6, IRF9, JAG1, KIF4A, KLRC2, LPAR6, M6PR, MALT1, MAP2, MAP2K6, MMP8, MRPL37, MRPL52, MSH2, MUCL1, NCAPD2, NDST1, NEFH, NKG7, NOP2, NR1H4, NUP93, P2RY1, PERP, PGLYRP4, POLD3, POLR1C, POLR3C, PRKG2, PSMB4, PTCH1, PXMP2, PYCARD, RSAD2, SCN1B, SDHA, SERPINA3, SERPINE1, SLC37A2, SLC6A8, SMURF2, SOWAHC, STC2, TIPARP, TMEM97, TXN, UQCRC1, VCP, XIAP, XPOT, ZNF35

Column: jitc-2022-004688supp001.xlsx-S4-Unnamed_16
Genes (75): ABCE1, ACSS2, ADD1, ALDH1A2, APEX1, AURKA, BUB1, CALB2, CARD6, CCL5, CCNE1, CCT6A, CDC20, CDCA3, CDK1, CIT, CTF1, CTSB, CXADR, DIP2B, DUSP1, EIF3B, FANCD2, FEN1, FH, FLOT2, GLA, GNAI3, HEBP2, HMMR, HSD11B1, IFNGR1, IL18R1, IL1B, IL33, IPO4, KDM5B, KIF20A, KLRC4, LGALS7, MCM7, MRPL18, NCSTN, NOP56, OASL, ODC1, OVGP1, PCNA, PDLIM1, PIK3CG, PLA2R1, PPIF, PRKCE, PRKCSH, PRKDC, PSMA4, PSMB10, PTPN1, RAD54B, RASA1, RFC4, RIT1, RNASE7, RPS19, SERPINE1, SLC2A1, SLC41A3, SLC7A5, SMURF1, SOD2, TPM3, ULBP2, VEZF1, VPS9D1, ZNF493

Column: jitc-2022-004688supp001.xlsx-S4-Unnamed_17
Genes (78): AIMP2, ANG, APEX1, AXIN1, BAK1, BCL2L1, C12orf42, C5orf34, CASP3, CCL7, CDK6, CDKN1C, CDKN3, CREB1, CTSV, CYB561A3, DHCR24, DLGAP5, DMBT1, FDPS, FEN1, FTCD, GART, GNB4, GNPAT, GPC1, HLA-DPA1, HSP90B1, IFI27, ITGA10, ITPRIPL1, JUN, KIF23, KIF2C, LAG3, LILRB1, LPCAT3, LTBR, MAFB, MAGEC2, MAP3K8, MRPL3, MUC12, NDUFS2, NKIRAS1, NPM3, NPY4R, NUP50, NVL, PER1, PGLYRP4, PKHD1, PLK4, POLE, PPIF, PRIM2, PSMA7, PSMB4, PSMD3, RAD51D, RPN1, SCARB1, SCN1B, SERPINB2, SLC31A1, STC2, TG, TMEM97, TMSB15B, TNFAIP3, TNFSF11, TNNC2, TREX1, TYMS, UBE2T, UQCRH, VPS45, YTHDC1

Column: jitc-2022-004688supp001.xlsx-S4-Unnamed_18
Genes (77): ACTR3, ADAM10, ALDH3A2, ANG, ANXA10, ARPC2, ATAD5, C1QBP, CCL11, CCNE1, CD86, CD8A, CDKN1A, CEBPA, CLN6, COPB2, CPT1A, CUL1, DHRS3, DHX32, DSC1, DYM, E2F2, EBNA1BP2, FANCB, FDFT1, GALNT1, GNB4, GSR, HOXC6, HSD11B1, IL3RA, IQCH, IRF3, ISG20, JUNB, JUP, KAT2B, KIF4A, LAMC1, LAPTM4B, LMNB1, MEST, MGLL, MRPL37, MUCL1, MYOM2, NDC80, NEK2, NFKBIB, NRTN, PDIA5, PDPN, PFKP, PIK3R3, PLS3, POLE2, PPIF, PRKDC, RRM2, SERPINE1, SLC7A5, SMAD7, TAPBP, TCF7L1, TCP1, TGM1, TNFAIP3, TOP3B, UNG, UQCRC1, VCL, WFDC5, XRCC6, ZFP28, ZFP92, ZWINT

Column: jitc-2022-004688supp001.xlsx-S4-Unnamed_19
Genes (75): ATP6V0A1, BRDT, BUB1B, BYSL, CALML5, CALR, CASP3, CASQ2, CBS, CD14, CENPA, CENPE, CLDN1, CLDN6, COG2, CPAP, CPT1A, CTSL, CYC1, DCC, DHCR7, DIAPH3, DLL1, DNAJC13, DUSP6, EIF3B, FEN1, GDPD2, GJA1, GPC1, HLA-DPA1, HLA-E, HSD11B2, HTR7, ID3, IL1B, IQGAP2, JUP, LDHB, MAP3K8, MAPK14, MCM4, MELK, MET, MMP3, NQO1, OLR1, PARP14, PCNA, PMEPA1, PNPT1, POLD1, PSMA4, PSMD2, PSMD3, RAB18, RAPGEFL1, RFC5, RHOB, SFN, SHC1, SIRT3, SLC1A5, TAF11, TBK1, TDO2, TFDP1, TNFRSF12A, TOPBP1, TPP2, TRIML2, UQCRC1, USP18, VDAC3, XXYLT1

Column: jitc-2022-004688supp001.xlsx-S4-Unnamed_20
Genes (72): ADAR, AMD1, APEX1, AURKA, CCL18, CD9, CDC42BPA, CENPF, CHMP5, CLDN9, CLMP, CLTA, COLGALT1, COX6B2, CYC1, CYP4V2, DTNA, DYM, EBP, EDAR, EGLN2, EGR1, EIF3B, EIF3D, EIF4A1, ENDOD1, FADS1, FZD5, GCLC, GPRIN3, HLA-DMA, HLA-DPB1, HR, HSD11B1, HSPA4L, IGF2R, LAMC1, LRP8, LSM2, LTF, MAPK1, MTHFD2, MTOR, MUC12, MUCL1, NASP, NCK1, NCOA3, NHEJ1, PARP1, PARP14, PLK1, POLR2A, PSMA3, PTPRK, RARA, SARS2, SERPINA3, SERPINB9, SERPINE1, SHMT2, SIAH2, SLC10A7, SLC1A5, SLC3A2, SMARCC1, SOX9, SRPRB, STC2, TLR6, TOP2A, WDR43

Column: jitc-2022-004688supp001.xlsx-S4-Unnamed_21
Genes (68): AARD, ACVR2A, ACVRL1, ADAMDEC1, AMN1, ANP32E, BIRC2, CASP7, CDC25A, CDK2, CHEK2, CLCN2, COL4A1, COMMD2, CXCL16, DLGAP5, DPP7, EFTUD2, EMP1, EXOSC2, EZH2, FADS1, FANCE, FBXO45, FOSB, GAPDH, GCLM, GPC1, HAS2, HLA-A, HLA-DOB, HMGCS2, HSD17B10, IDH2, IL18R1, IMMT, ITGA3, LYPD3, MAP2K3, MAPK14, MAVS, MCM4, MS4A2, MYL4, NDST1, NECAB1, PAXIP1, PDCL3, PLIN2, POLB, PRKAR2B, PSMA4, PYGM, RBM15, RNF31, SKP2, SNRNP40, SRC, SRF, STC2, TAF4B, TMEM97, TP63, TPX2, TREX1, TUBA1B, VNN1, XRCC6

Column: jitc-2022-004688supp001.xlsx-S4-Unnamed_22
Genes (67): ABLIM1, ACHE, ACTR5, ATRX, BRCA2, CCR1, CDH13, CDK2, CEL, CHPT1, CKAP4, CLDN8, CYLD, DERL2, DKC1, DLK2, DMC1, ETHE1, F7, FADS2, FAM163A, FRRS1, G0S2, GNAI3, GNAS, HELLS, HLA-E, IL18R1, IMMT, IRF9, ITGA7, ITGAV, KIF11, LAMA2, LCN2, LDHB, MAD2L1, MAPK1, MAPKAP1, MTHFD1, MTHFD2L, MUC12, NDUFAF4, NFKBIB, OLR1, PER1, PLIN2, PPIB, PRC1, PRDX1, PSMB1, PSMC4, PSMD2, PTK7, RDH16, RFC2, RIPK1, RRM2, SCAMP1, SF3B5, SFN, SLC25A1, STAT2, TBCC, UCHL3, VSIG4, YPEL5

Column: jitc-2022-004688supp001.xlsx-S4-Unnamed_23
Genes (66): ADD1, ADM, AK2, AKR1E2, AP1AR, AREG, ARL6IP1, CD14, CD80, CLPB, COCH, COPE, CREBBP, CRK, CSF2, CTSV, DSC2, DYM, FANCC, FES, GBP6, GJA1, GNAI3, HLA-DPB1, HMGCR, HMGCS2, HRAS, HSP90B1, IFNG, ILF2, IMMT, ITGA5, KALRN, KIF15, KPNA2, LDB3, MARCKSL1, MCM5, MERTK, MUC3A, NEXN, NOP16, NUSAP1, PCNA, PCP4, PLA2G7, PRKX, PSMA3, PSMB1, PSMB5, REPS1, SFRP1, SLC16A1, SLC1A5, SLC25A1, SLC3A1, SLC5A5, SLC61A1, SMPDL3A, SPINT2, SRC, SRGN, ST14, TAGLN2, XCL1, XRCC6

Column: jitc-2022-004688supp001.xlsx-S4-Unnamed_24
Genes (67): A2M, ACOT1, ALDH1A1, CASP3, CCL7, CEBPG, CHEK1, CLU, COL4A1, CSE1L, DCC, EIF5A, ELOVL3, FKBP4, GNL3, GNPDA2, GOT1, GSR, HLA-A, IKBKE, ISG20L2, KCNAB1, KIAA0930, LARP4B, MADD, MAPK1, MAVS, MKRN1, MRPS18A, MTHFD2, NAV2, NFASC, NR1H3, NRAS, NUP50, OLR1, PERP, PLD2, PPIB, PPP1R15A, PRDX6, PSMD2, PTGS2, PTTG1, RACGAP1, RAD54L, RAET1G, RARB, RBP4, SEC61A1, SHMT2, SLC19A1, SLC1A5, SNRNP40, SP1, SPCS3, SPOP, TDO2, TIMM13, TLR4, TP53RK, TPI1, VAV3, WDHD1, XRCC3, YWHAB, ZDHHC12

Column: jitc-2022-004688supp001.xlsx-S4-Unnamed_25
Genes (65): ABLIM1, ADAR, AOX1, CCDC77, CCR1, CD8B, CDC6, CELF2, CENPE, CHAF1A, CNTFR, CR2, CX3CL1, ECH1, EGLN3, EPOR, ERCC2, EXOSC7, FGFR3, GPX4, HDAC2, HMGCR, IFFO2, IGF1R, IGF2R, IL1B, KIF2C, LAMA3, LDHB, LGALS4, MAFF, MRTO4, MUC3A, NOL9, OAT, POLA2, PRKDC, PSAT1, PSMA3, PSMB1, RAF1, RBM38, SERPINB2, SH3BGR, SHMT2, SHOX2, SIAH1, SLC12A2, SLC19A1, SLC2A1, SLC7A5, SPPL2A, SUZ12, TAB2, TAPBP, TMEM26, TMEM87A, TOP2A, TRAF3, TRPC1, TUBB, VNN1, VPS4B, WDR76, XPNPEP1

Column: jitc-2022-004688supp001.xlsx-S4-Unnamed_26
Genes (63): ACOT8, ADAM15, ALDH1L1, ANKH, APEX1, ATF3, BRIP1, CALR, CXCL3, DSG1, DST, EIF4G1, FAM171A1, GPNMB, GTF3C5, GTPBP4, HAVCR2, HELZ2, HMCES, IDH3B, IL10, ITGA5, KIF4A, LSS, MAP2K2, MAVS, ME1, MOCOS, MT1E, MYOM1, NONO, NOP56, OXSR1, P2RY2, PAX8, PFKL, PHGDH, PIP5K1B, PLIN2, PLK1, PROSER1, PTGER2, RBP4, RNF7, S100A9, SCARB1, SCD, SEC61A1, SIAH2, SKIL, SLC25A20, SMAD2, SMC4, SOD2, SOX9, SPNS1, SRC, TPSAB1, ULBP1, UTP20, VDAC3, WDR43, ZNF143

Column: jitc-2022-004688supp001.xlsx-S4-Unnamed_27
Genes (60): ACTN1, ACVR1B, AP2S1, AURKA, BLCAP, BRCA1, BUB1, BUB3, CALR, CCL20, CCRL2, CD69, CD9, CDCA8, CEBPG, CLEC4C, CLN6, CTSZ, CXCL11, DHCR7, DNA2, DSC2, ECH1, EIF1, ENPP2, FCGR2B, G0S2, GNAI3, HNF1A, HSD11B1, IL18R1, INPP4B, INSIG1, KRT15, KYNU, LCK, LRP8, MMP1, MTNR1A, MYL4, NEFH, NELFE, NRAS, PDCD10, PFN1, PHB2, PNP, PSMA7, RRP9, SLAMF8, SLC1A5, SLC22A4, SLC25A3, SNRPA1, SYNE3, TBK1, TRIM29, TUBB, VHL, ZNF365

Column: jitc-2022-004688supp001.xlsx-S4-Unnamed_28
Genes (57): ABCB6, ADM, AGFG1, AKT1, CCR2, COL4A2, COX7A1, CSF2, CYFIP1, CYP2S1, DCTPP1, DDX21, DHRS3, EDEM1, EXO1, FANCD2, GEN1, GTF3C4, HDAC1, HK2, HLA-DQA1, IDE, IDH3B, IDI1, IKBKE, KATNA1, KRT15, MBOAT2, ME1, MOCOS, NR6A1, PFKL, PFKP, POLR3B, PPP4C, PSMA7, PSMB1, PSMC4, PTGS2, PTPN21, RAP2B, RNASEH2A, RTCB, SCD, SLC2A1, SOD2, SPC25, SPRED2, STX7, TIAM1, TNFRSF1B, TP53, TP53BP2, XIAP, XPNPEP1, XPOT, ZNF202

Column: jitc-2022-004688supp001.xlsx-S4-Unnamed_29
Genes (57): ABCA3, ACE, ACSL1, ANKRD33B, ARID3A, ASL, BNIP3L, CBL, CD7, CDKN1A, CEL, CFL1, COQ3, DBF4, DDX10, DEK, DHCR24, EIF4A3, EIF4EBP1, EXT1, FBXO7, GINS1, GNPAT, GREM1, HK2, HLA-DRB1, HSD17B7, HSPB2, IKBKB, IL2RA, ILF3, KIF20B, KRT13, ME1, MFHAS1, NCOA3, NDUFS6, NELFE, NIM1K, OASL, PDRG1, POLE, POLR3B, PSME4, PTEN, RER1, SERPINB4, SF3A3, SLC1A5, SLC7A1, STIL, TAB2, TCHH, TG, TMPRSS2, UNG, XPNPEP1

Column: jitc-2022-004688supp001.xlsx-S4-Unnamed_30
Genes (57): AIMP2, ALDH1A1, BID, BLCAP, CCDC180, CCND2, CCT6A, CDKN1A, CDKN2A, CEBPD, CLIC4, DCAF13, DDX31, DEPDC1, DHX9, EIF2S1, EIF4A3, IDI1, IL10RB, IL2RA, INCENP, KCTD12, LAD1, LAMC2, LCK, LIPA, LMAN1, MAP3K1, MRPS11, MTBP, NDC80, NEIL3, NELFE, NOD2, NSD1, NXT1, POLR2H, PPIF, PSMB2, PSMD4, PSME4, PTGR1, PTPN1, PTTG1, PUS1, RGS4, SAE1, SDHB, SMS, SRC, STK24, SYNJ1, TCF7L1, TGM2, TPI1, TRIT1, XRCC6

Column: jitc-2022-004688supp001.xlsx-S4-Unnamed_31
Genes (54): ABLIM1, ACADL, C8G, CCNB2, CLIC4, CREG1, DGAT2, DNM1L, ECH1, EIF1, F5, FANCA, FANCB, FKBP4, GM2A, IFI27, IL1B, IL1R1, IMPDH2, ITGAV, KPNA2, KRT13, KRT19, LMO2, MYH11, NONO, NR1D2, NRAS, PAK4, PDPN, PDZK1, PIP5K1B, PLA2G4F, PLXDC2, POLD2, PPAN, PPP1R15B, PPP2R5B, PRNP, PSMA4, PSMB7, PTGR1, RBM4, RPS19, RRP9, SCML1, SDHB, SLC7A5, TFRC, TMEM150A, TPST2, TYMS, USP5, VCP

Column: jitc-2022-004688supp001.xlsx-S4-Unnamed_32
Genes (52): ABI1, ACSL1, B4GALT4, C8G, CCT3, CDK1, CDKAL1, CDKN2C, CENPE, CLEC4C, DCPS, DHCR7, DMC1, EFEMP1, EIF4EBP1, FAM161A, GATA3, GCNT2, GGH, GSC, HK2, HMCES, HMOX1, IER2, IGF1R, IKBKE, IL2RA, IMP4, KRT8, LETM1, MCL1, MIX23, MSH2, PLCG1, PLEKHF2, PPARGC1A, PSMD11, RBFA, RMND1, RNF144B, SGCG, SLC27A4, SMAD2, TFPI, TIMELESS, TIMM17A, TMEM9B, TNFAIP6, TP53, TRIM29, UNG, ZNF436

Column: jitc-2022-004688supp001.xlsx-S4-Unnamed_33
Genes (51): ACADL, ARHGAP18, ARK2C, ATRIP, BIRC5, CASP7, CCL19, CDK2, CFLAR, CLTB, COL19A1, COL4A2, DDX10, DLST, EIF2S1, EP300, FARSA, FEN1, GNA13, HNRNPAB, HR, ISG20, ITGAV, KLF2, LTBR, MAP3K1, MR1, NFATC2IP, PIK3R3, PLK1, PPP2R5D, PSMA3, PSMC4, PTGES, QSOX1, RAB4A, RAF1, RNF19B, SHOX2, SLC24A3, SMAD7, ST3GAL4, STMN1, SYNE3, TAB2, TAGLN2, TSC2, UBE2T, UCP2, YES1, ZNF639

Column: jitc-2022-004688supp001.xlsx-S4-Unnamed_34
Genes (50): ABHD4, ACOT8, ADRA2C, AGA, AGTRAP, AK4, APOC1, BCL10, BOP1, CCL20, CXCL2, DHX9, DMPK, EI24, EZH1, FCGR2B, FKBP14, GAPDH, HDGF, HK2, IFRD1, IKBKB, IL1RN, LARP4B, LMNB1, MRPS12, NPC1, ORM1, PDRG1, PIAS1, PNPT1, POLE3, PPP1CA, PSMC6, PSPH, PTPRM, PUS1, RACGAP1, SFN, SIAH2, SLC29A2, STK38, TDG, TGM2, TLR6, TPX2, TYMS, UBAC1, VPS45, YES1

Column: jitc-2022-004688supp001.xlsx-S4-Unnamed_35
Genes (48): ABHD4, ADCY9, ANKRD33B, CAD, CASP7, CAV1, CBR1, CCL11, CCND1, CD70, CEP250, CHEK2, CITED2, COPA, COQ9, CSNK2B, DEFB4A, DERL2, EIF6, EPHB6, EXT1, FDFT1, FKBP4, GMPS, GSTZ1, GYPC, HEG1, HMGB2, IL18BP, ITGAV, ITPA, MCM2, MUC6, NEK2, NHEJ1, NONO, PA2G4, PLAU, POGK, PPRC1, PRC1, SCAF8, SCARB1, SLC25A3, TAPBP, TENM2, TRIM15, WIPI1

Column: jitc-2022-004688supp001.xlsx-S4-Unnamed_36
Genes (48): BNIP3L, CALCRL, CCNA2, CLEC4C, CXCL2, CYP27B1, DCPS, DLST, DNAJA1, DSCC1, DSP, ECH1, EIF2AK3, EIF5, EIF5A, EXO5, GCNT2, GGH, GPR65, HACL1, IFRD1, KCND2, KIF22, KLK1, MRPL15, NANP, NGDN, NGLY1, NR6A1, PDK1, PES1, PLK2, POLE3, PRNP, PSMC1, PSMD4, PYCARD, RAN, SAPCD1, SNAI2, TFAP2C, TGM2, TNFAIP3, TRIB1, TUBG1, TXNL4A, XRCC3, ZBTB5

Column: jitc-2022-004688supp001.xlsx-S4-Unnamed_37
Genes (48): ACACA, ALDH3A2, APOL1, C9orf85, CBLB, CCT2, CD69, CD82, CEP290, DCP2, ELK4, EME1, ETV6, FLG2, FXN, GRN, HDAC5, HSD11B2, HSD17B7, IL2RA, IMPDH2, LXN, MBOAT1, NCK2, NPM1, NRIP1, NUSAP1, PARP14, PLK4, PLOD2, POLR2H, PPOX, PSMB5, PSMB7, PSMD14, PTCD3, PTCH1, QSOX1, RFC5, RXRA, SLC1A5, SMAD7, SMOX, SSNA1, SUB1, TCOF1, TGM2, TRAM2

Column: jitc-2022-004688supp001.xlsx-S4-Unnamed_38
Genes (45): ACVR2A, ADA, APEX1, ARFRP1, ASB7, AURKB, BCL2A1, CBR1, CCR1, CELSR1, CNDP2, COL6A3, DDOST, ECH1, EXOSC10, FCN3, FXYD1, IQGAP2, IRF8, KYNU, LAD1, MDGA1, MERTK, MFHAS1, MPHOSPH10, NCOA4, NQO2, NR4A2, PGM2, PITPNB, POLQ, PPP2R5B, PSMA6, PSMC4, PSMD11, RACGAP1, RNF8, SLC29A2, ST14, ST6GALNAC2, TNFSF10, VCL, WWP1, YDJC, ZKSCAN5

Column: jitc-2022-004688supp001.xlsx-S4-Unnamed_39
Genes (42): ACTC1, ADCK2, CBX3, CLIC2, COX5A, DUSP2, EFHD2, EHD4, EIF2S1, EIF3A, ENTHD1, EP300, EXT2, FANCM, GABARAPL1, GPI, GTF3C5, HRAS, IDI1, IKBKB, IKZF3, IL10, IL3RA, KAZN, KRT13, LRP1, MAD2L2, MCM2, MKI67, PIF1, PLOD3, POLR1C, PSMD3, RAF1, RECQL, RIT1, SAMM50, SPCS3, SRPK1, STAR, UBE2J1, ZCCHC3

Column: jitc-2022-004688supp001.xlsx-S4-Unnamed_40
Genes (40): APOB, CD70, CD80, CTLA4, HMGB2, IMMT, IMP3, IRF6, KIF18B, KNTC1, LCK, LCLAT1, LMAN1, LTF, MRPL15, NCAPH2, NOL8, NTM, ORM1, PALB2, PFKP, PGD, PLK4, PLOD3, PPP4C, PSMC6, PSMD8, RBBP4, RNF168, SLC37A1, SMS, SOCS3, SORBS1, SPTA1, STK38, SUPV3L1, TFDP1, TMEM147, TXN, WHR1

Column: jitc-2022-004688supp001.xlsx-S4-Unnamed_41
Genes (40): AKAP10, ATG4A, AURKB, B4GALT2, BASP1, BCAT1, BRCA2, CD14, DBI, ECH1, EFNA4, HRC, LONP1, LOX, MALT1, MAP3K8, MCL1, MRPL4, MUC6, MYO10, NXT1, PHB1, PPP4R4, PSMA4, PSMB6, PSMD4, PTGR1, PTPN14, PWP1, SMO, SMS, SPOCK2, SSR1, ST6GALNAC2, TIAM1, TMEM41A, TMEM97, TOP2A, UNC119, UNC5B

Column: jitc-2022-004688supp001.xlsx-S4-Unnamed_42
Genes (40): AKR1E2, AKT1, BLVRA, BRPF1, CCR2, CEP192, CFLAR, COMMD5, CR1, ECHS1, F12, FBL, GNAS, ICOSLG, IL10, IRAK1, LPAR3, MCM6, MKI67, MYBBP1A, NQO1, PLOD1, PLOD2, PODXL, POLB, PREB, PRLR, PSMB5, PSMB7, PSMC1, PSMC4, PTCH1, PTPN12, PVR, SIAH1, SLC2A5, SMC4, TIMM50, TPM2, ZCCHC3

Column: jitc-2022-004688supp001.xlsx-S4-Unnamed_43
Genes (39): ACSL3, AGER, AK4, AKT1, ATF4, ATP2B4, BNIP2, BRCA2, CCND1, CD82, CLU, DOCK1, ECT2, FRK, FSTL1, GABARAPL1, GINS4, GJB3, GLO1, GOT1, HSPA5, ITGA4, MCM7, MYBPH, NPM1, NR1H4, POR, PRPF6, PSMD14, PTGS2, RAF1, RHCE, RPS6KA4, SLC7A2, TEP1, TOP2A, TPM4, USP18, VDAC1

Column: jitc-2022-004688supp001.xlsx-S4-Unnamed_44
Genes (38): ACO2, ALDH1A1, ALS2, BCL2A1, CHRNA6, CXCL6, EGLN3, ELL2, ETFA, ETS1, FANCC, FCN3, G3BP1, HMGCR, HOXB6, IFIT2, IL33R, ISG20, ITGB1, ITPA, LRP1, MLYCD, NAGA, NLRC4, NOTCH1, P2RY2, PCGF2, PIGQ, PLOD1, PRPSAP1, PSMA6, PSMD11, PVALB, SLC24A3, SMC4, TATDN2, TFB2M, TUBB

Column: jitc-2022-004688supp001.xlsx-S4-Unnamed_45
Genes (38): ACSM1, ADA, C18orf21, CAMKK2, CARD6, CBR3, CPAP, CPB2, CSF3, DMD, DYRK3, EIF2AK3, ELF3, EP300, GPI, HMGCS2, HRAS, HSP90B1, MAP3K1, PA2G4, PAIP1, PBK, PDK1, PDZK1, PLOD3, PSMB3, PYCARD, RRM2, SDC4, SEC14L1, SNX9, SPOCK2, SRPK1, USP14, VDAC3, XRCC3, ZC3HAV1, ZNF354A

Column: jitc-2022-004688supp001.xlsx-S4-Unnamed_46
Genes (37): ACADL, BIK, BUB1, C4orf46, CCNB2, CCR2, CHRNB1, CSF1, DMTN, DPEP1, EIF2D, ELF4, FKBP4, FSTL1, GRHPR, HEXA, HSPA5, IDH1, IFNGR1, INSIG1, MAF, MALT1, MAPRE1, MMP13, NDUFS2, NXN, POLD1, PRKDC, PSMA5, PSMC3IP, PSMC6, RAET1E, SIAH2, SRM, TIAM1, TNFAIP6, XRCC6

Column: jitc-2022-004688supp001.xlsx-S4-Unnamed_47
Genes (31): ABI1, ACO2, APEX1, CDK1, CHST4, CRNKL1, CSTF2, EBP, FCGR2B, FDFT1, FSCN1, IRF4, IRF8, KATNA1, KCNK15, LCLAT1, MLEC, MYL6B, NHP2, NLN, PIK3CG, PRPSAP1, PSMB2, PSMD8, PVR, RAB43, SRP19, STAT5A, TNFAIP3, TOMM22, TRIO
